Paper: PMC4823058
Gene lists read by software from the paper's tables and supplementary files (Rummagene). Names were converted to human gene symbols, whatever the organism studied; row order is not kept.

Column: oncotarget-07-2596-s006.xlsx-DownOL2-symbol; oncotarget-07-2596-s006.xlsx-Downoligo2-Unnamed_0
Caption: known to be involved in (cancer) stem/progenitor cell function (Tables S4A; upregulated genes and **S4B**)
Genes (127): TRIM48, FSD1L, SERPINE1, GADD45A, ITGB5, IGFBP3, GGTLC2, MT1B, TIMP1, H2BC12L, NCF2, CSTA, MT2A, MAOA, H2BC17, MAGED1, LAMB3, TPSB2, FAIM, QSOX1, TGFB1I1, KYNU, SPRR1B, DCN, IFI27L2, ULBP2, PCSK7, KRT6B, PLOD1, FSTL1, KRT16, HMOX1, GLRX, ALDH3A1, LOX, MAEA, PSCA, BIN1, ARPC5, TGFBI, S100A4, KRT6A, DUSP4, AHNAK2, LAPTM4A, SNAI2, HYAL3, H2BC21, FGFR1, BMAL1, TCN1, ALOX15B, ITGB1, CDH2, PADI4, NDRG1, STC2, UAP1, F3, DAB2, CCN2, FSTL3, H2BC11, RABAC1, FOXO3, STYX, CMTM3, CYP1B1, NT5E, MT1H, LAMC2, PJA1, MAGED2, STEAP1, CTNNB1, KRT17, PLXNA2, GCNT1, AKR1B1, ANGPTL4, MMP2, SDCBP2, S1PR3, SLC2A1, FBLN1, TUBA4A, HSF2BP, IGFBP7, LPXN, BARHL1, KRT12, GLIPR1, MAP4K4, PMEPA1, S100A9, TGM2, SERPINE2, ITGA5, SCGB1D2, VIM, H2BC14, RRAS, LPAR2, MGAT1, GRN, LAMA3, SAMSN1, MMD, TIMP3, NQO1, ELAC2, ITGB6, TFPI, STK31, KRT14, PTGDS, HIF1A, BASP1, ENC1, AKR1C2, IER3, MDM2, CRYAB, SDC1, GCNT3, IGFBP6, FTL

Column: oncotarget-07-2596-s009.xlsx-MCF7Down-Unnamed_2; oncotarget-07-2596-s009.xlsx-Blad2-Unnamed_1
Caption: that play a role in a stem cell phenotype (Tables S5A; upregulated genes and **S5B**)
Genes (99): FGFRL1, PSMB9, LDLR, NCR1, SRPRA, MICA, L1CAM, IDI1, NCS1, RDH10, PFDN4, TRIM47, SCOC, TPM1, FHL2, SERPINH1, GADD45A, SQLE, CACNG4, PSMB8, MATN2, GNB5, DKK1, TGFBI, PHLDA2, DNAAF2, DEK, FOXO3, TFRC, ZNF117, CCN5, MSRB1, LASP1, DNAJA1, ZNF708, BASP1, ISG15, CDKN1A, GTSE1, BAG2, HMOX1, WFS1, ARTN, ITPKA, IFI27, CKAP4, OASL, H2BC11, SS18L2, PPT1, RGS19, CDC20, TRIM16, SC5D, TAF11, CST6, POLR2K, INHBB, ULBP2, JMJD6, LACTB, EIF5, SRXN1, IFI6, ENTREP3, SOAT1, MPZL2, LDHA, MRPS12, TWF1, SLC6A8, LOXL2, SACK1D, EFEMP1, MGAT2, S100P, CCND3, RPS27L, YWHAG, FGFR2, TIGAR, GALNS, TBX2, STC2, SLCO4A1, UBE2V2, SNRPG, GTF2A2, NOL4L, HSPA8, FLII, ACAT2, TOMM40, HSPA1B, CTSL, TCF3, NQO1, MSMO1, ADORA2B

Column: oncotarget-07-2596-s008.xlsx-MCF7-Up-Unnamed_2; oncotarget-07-2596-s008.xlsx-Blad2-Unnamed_1
Caption: and affects several signaling pathways that play a role in a stem cell phenotype (**Tables S5A**)
Genes (109): CLSTN2, TAF15, NFYC, ATP9A, MTHFD2, GSTT1, QPRT, SMARCB1, BRD2, PCK2, COG2, ZNF273, LGALS1, EPHA1, ECI2, GPT2, GPSM3, HMGCL, MICU1, DNAJC4, BCAS3, CLDN2, BMP7, BCKDHA, CLK2, TRIB3, ADGRG4, DHRS2, ATF6B, EVL, DEDD, RNF5, PNKP, AP2B1, ANXA6, LGALS8, LZIC, CYP2J2, IGBP1, RAMP1, MT1H, DBP, MAGED2, TSPO, RECQL5, MRPL10, ARHGAP35, BIK, CRAT, FANCE, PTGR1, TSC22D3, SLC3A2, RAB3D, PPEF2, CRABP1, MT1B, FAAH, TMSB10, TP53, PPOX, BICD1, MT2A, FBP1, SRC, TXNIP, SGCG, RPL22, TMEM230, CRYL1, SLC25A1, BBC3, PCIF1, LIN7A, FABP6, DDIT3, EIF4EBP1, EFNA1, DLST, ERBB3, MB, CETN2, CTPS2, ASNS, PVALB, SP2, ECH1, SQOR, COQ4, SLC16A2, BCAT2, AGR2, HERPUD1, MYC, MT1A, APOD, KLHDC2, ING4, THTPA, POLE2, IL20, BHLHE40, TRAF3IP2, RDH12, MT1E, FRAT1, ALDH5A1, DECR1, KAT5

Column: oncotarget-07-2596-s005.xlsx-UpOl2-Unnamed_0; oncotarget-07-2596-s005.xlsx-Upol2paper-Unnamed_0
Caption: the expression of several genes known to be involved in (cancer) stem/progenitor cell function (**Tables S4A**)
Genes (34): CHN1, MGP, ELF3, GTF2H4, ALPP, USP5, ARL6IP1, PKM, PPP2R5E, CDC23, ACAT1, CRYBA2, SLC25A1, CALM3, PEG10, KLK7, EGR1, STOM, MICA, PSME1, PPP1CB, EPCAM, CORO1C, PDCL, ANLN, MLH1, ZNF225, CD70, PCBD1, ID2, GATA3, LY6E, DCK, CACNA1C

Column: oncotarget-07-2596-s003.xlsx-2ndmammo-Unnamed_3; oncotarget-07-2596-s003.xlsx-2ndmammo2-Symbol
Caption: S1. Some 541 genes were significantly decreased in expression in the second mammosphere culture (**Tables S2C**)
Genes (530): RAB29, HSPA1B, FTH1, PC, SLC29A1, CCL25, COL3A1, PXN, UCP2, CLIC3, PER1, BAG6, SERPINA5, CCND3, CYBA, SHROOM2, LDOC1, GAPDH, TRRAP, C1QTNF5, GNAI2, UBE4B, ACTB, PGC, FOXO3, LPIN1, PMP22, ATP6AP1, PARVA, PPP3CA, CST1, OAT, BARHL2, POU2F3, BCL3, ZMYND8, BAG3, NRM, RNPS1, ZFP36L1, MPP2, VEGFA, GYS1, BTG2, GCSH, BMP7, RNPEPL1, TRIM8, ZFPM1, LAMA5, DIAPH1, SRP9, ERP29, MT1F, ACLY, PLEKHB1, IFI30, KDM3B, LYPLA1, PCSK1N, ALDH5A1, EEF1A2, SQLE, RAB5B, RAD9A, DNM2, ASAP1, HTRA1, ATP2A2, HMGA1, NRCAM, DTX2, GPRC5A, ARF3, SELENBP1, TUBB, PREP, TM7SF2, PIGS, LGALS3BP, CRAMP1, PHLDA2, MANBA, INPPL1, PTOV1, CD81, CRABP1, MDH2, EMD, CCNI, GRM4, BCAR3, RPL28, BLCAP, GLG1, CHPT1, SREBF1, CHD8, SYNGR3, JUP, ZNF304, PLEC, FABP6, ABCB6, CSNK1D, DAP, RBBP7, XPO7, OGDH, GNB2, PTPRZ1, HCFC1, UBC, A4GALT, SDC4, RRBP1, PTPRA, ERBB3, ABHD11, SYTL2, ADGRG4, POLR2A, PHKA1, HBE1, GPI, CDKN1B, HELZ, BRD2, PAPPA2, CFL1, BHLHE40, APMAP, ZMYM6, EIF4EBP2, CDK5RAP3, NUMA1, KLHL3, CST3, APBB2, ZC3H4, ADNP, SYTL4, PLSCR3, CYP4F3, BICD1, YWHAZ, EPHB4, ZFAND3, VCP, IGF1R, SEC24D, UBXN4, CUX1, RNF10, ADAM19, ARID1A, LMBR1, HMGN5, MT1E, EN1, PRRC2A, RAB1B, EPHX1, PPP1R13B, DUSP1, POLL, PCDHA6, HLA-C, RNF11, A2M, KRT6A, ITGB4, UBE2V1, NCF1, DYNC1H1, GDI1, LARGE1, EPHA5, RGL2, FGFRL1, KRT8, MAN2A1, MCL1, ZDHHC7, SLC5A2, CDH1, LYPLA2, ADCY9, ELOVL1, UBN1, CS, BTBD1, ATP9A, P4HB, H2AC20, BZW1, EMP2, ALDOA, HEBP1, CAMTA2, IL15RA, MAPK1IP1L, GATA3, SEL1L, ENAH, ZNF217, APPBP2, CEBPB, FAP, ABAT, PAPSS1, PTPRF, FITM2, MAOA, MEN1, TUBA4A, NDRG2, DHCR24, VEGFB, SMARCA4, CCNG2, ARHGAP12, PRKCD, NF1, DNAJB2, MGRN1, DAG1, SERPINA3, MAGED2, LIG1, SRSF10, ESR1, DPP3, EDARADD, APLP2, HNRNPD, KLK12, MPZL1, FMR1, SLC2A4RG, CARHSP1, DVL3, TPP1, SCARB1, ARNT2, TRIM28, LDLR, SRPRA, ENC1, ELAVL1, RHOG, VCL, GPC1, EGR1, HSPA8, SLC22A3, MSI2, CLN3, PABPC3, SLC25A29, WNK1, ADH6, MAFB, CALR, HES1, DEGS1, EPB41L4B, GAA, CLCN7, DBI, IFITM2, FGF11, EFNA4, ODF2, CYP4B1, EBP, PARP1, SH3BGRL, CERS2, TRA2B, KDELR1, NHERF1, CLDN4, PLAGL2, FNBP4, CENPB, SRRM2, CA11, SLC26A2, ZFAND5, CSTB, PRKCSH, CLU, DDR1, PTPN1, ENO1, KLC1, MATN2, CSN1S1, MAZ, HFE, SF1, HSD17B4, GGTLC2, NFIC, SLC67A1, LYL1, PDZK1, ATP1B3, USP10, PCBP1, PLCG1, POLD4, SPINT1, TCN1, TGFB1, NOL4L, WFDC2, SERPINA1, PPP1R14A, FADS2, CBX1, CYB5A, S100A11, PIGT, ATP2A3, CTSA, GPER1, SCD, STAT1, ITM2B, PIK3C2B, S1PR3, RBBP4, PDK3, SH3BGRL3, FLNB, EEF1A1, PKM, CAT, CRABP2, USP6, GRINA, PTGER1, QSOX1, CAPN1, UCP3, PIGM, ZNF207, ALDH1B1, CACNG4, ACHE, KRT19, DEAF1, ATP1A1, ZNF273, COL4A5, PRKAG1, MGAT4B, PRDX2, CDK5, TIMP1, COPE, PAX8, DHX38, HLA-A, PSMF1, IMPDH1, PABPC1, CITED2, HSPB1, SEMA4C, EIF4E, MEGF9, NECTIN2, GTPBP1, RAB3D, PPIA, SRSF9, CACNA1H, RTN3, EIF4G1, RXRA, ACTN1, H2BC21, RPN2, EEF2, XBP1, FBP1, CKB, UQCRC2, MYBL2, GOLPH3, LAMP2, DHCR7, MSMO1, RAF1, LPAR2, ELF1, MPV17, GRN, DCTN2, AZGP1, EHMT2, HLA-G, WDR6, FZD7, EVL, NNT, GNAS, SMARCD2, RGS19, CTDP1, TLE3, MARK2, BSG, CAPZB, PPEF2, FGFR1, STC2, CXCL16, FKBP5, MGP, SYNPO2, SHANK2, SPG7, ADGRG1, WDR1, MCCC2, SLC44A4, PPDPF, CNOT4, OXA1L, ARHGDIA, TAGLN2, SPTAN1, MT2A, GOLGA3, DSP, EIF5, PIK3R1, SERINC3, IRX2, SLC12A2, SLC27A3, OAS1, ECI2, MYO6, NOL3, MT1B, PCDHB2, WBP2, FADS1, PICALM, HNRNPA2B1, PPP1CA, SGCG, ALDOC, ZFP36L2, ATP6V0C, KRT14, PSAP, SLC38A1, CD9, FUT8, MYO5C, TNFSF10, IDH3G, ATP6V1C1, TAPBP, SSBP4, ACAT2, PRCC, SEC14L1, RHOBTB2, IGF2R, ATRN, SQSTM1, FASN, MC1R, HMGCR, ARHGAP8, ZIC2, KRT15, NDUFC2, CHD4, TRIM37, TPBG, SRRM1, IGFBP2, BOK, NFKB1, SQOR, AP1G1, BCAR1, LOC102724197, VDAC1, VGF, AOX1, CAPRIN1, SRC, SGSH, PIERCE2, MSX2, CLPTM1, CRTAP, SOX9, BCAM, SRSF4, SLC25A1, SCAMP3, MXI1, DDAH2, KMT2A, DHX9, PHYH, AHCY, ZMIZ1, MAPK3, ALDH6A1, PAX3, PISD, CIRBP, MT1H, PGAM1, ABCC5, NCOR2, AMFR, HSP90AB1, MIPEP

Column: oncotarget-07-2596-s004.xlsx-Notchdown-symbol; oncotarget-07-2596-s004.xlsx-NOtchdown2-symbol
Caption: cultured under attached conditions, and determined which genes were downregulated by expression of IC-NOTCH (**Table S3**)
Genes (36): BMP7, ZFP36L2, SH3BGRL, TSC22D3, TFF3, PKIA, COL3A1, FOXP1, SYNPO2, OLFM1, CCNG2, PGA5, A2M, CXCL12, AREG, DHRS2, ZNF354B, ALCAM, MLF1, NIT1, SEMA3C, UGDH, FHL1, ID2, PIK3R1, BNIP3, CALB2, PMEPA1, PTPN3, CTSD, PLAAT3, FOXO3, PDZK1, RAB31, TIMP1, DKK1

Column: oncotarget-07-2596-s002.xlsx-Mammo1st-Unnamed_3; oncotarget-07-2596-s002.xlsx-Mammopaper1st-Symbol
Caption: under attached conditions. Some 381 genes were significantly downregulated in the first mammosphere culture (**Tables S2A**)
Genes (370): SLC22A8, RPS2, PXN, MCM2, FKBP3, CXCL12, CCT3, GMPR2, RPL37, KHDRBS1, C11orf21, GH1, H2AZ1, GLO1, RAB25, RPL22, ACADVL, RPS27A, HSPA8, NT5C, FBXO4, EIF3H, TPD52L1, PCBD1, H2AX, PCNA, MLN, JAK1, SYTL2, ARL3, GMPS, ADSL, METAP1, RHOBTB3, GCSH, RPL24, ANXA11, HNRNPAB, ASB2, CDK4, CCNI, UBL3, SRSF5, MC1R, PPIC, PLOD2, PCBP3, RPL21, CKS2, GLUL, CHURC1, DDB2, SSB, KCNQ1, BAG3, FLNA, PSME1, SIAH2, LTA4H, ASB13, PPP1CC, HADH, ADGRB1, BIN3, HSP90AB1, CCN5, CBS, FLII, ACO1, AREG, EIF4A2, S100A10, CD47, GNG10, MYOF, KRT19, WASL, RBL2, DDX39A, ATP1B3, KRT18, PGA5, NONO, CCT4, RPL27, SNRPA, RBMX, PLP2, RPS17, UNG, GLCCI1, LILRB1, PNN, CTNNB1, CKLF, IGBP1, TMX1, RPL10A, PABPN1, CLIC4, SLC30A9, EVL, MTHFD2, RBMS3, TNFRSF14, PAK4, AMFR, GSTM3, CIT, DKC1, CAPRIN1, MGMT, NT5M, FGFRL1, TPM1, KPNB1, RPLP2, GIGYF1, ATP5MC3, RPL31, ZRANB2, ZNF207, HSPA1B, LSM2, RPS3, PSMA3, RAD51C, NBL1, ACTN1, DECR1, KCNK15, TYMS, DAP3, IL17RB, ATP5MC2, RPA3, ESD, ZNF354B, RPS15A, CHRNB3, TRIB3, DUSP9, DKK1, B4GALT2, RPL7, DAAM1, PYCR1, RPL3, PEA15, EIF2S3, STC2, MYBBP1A, ASNS, GSTZ1, RPL13A, MCM6, RPS3A, HNRNPA1, SEC14L1, EIF4B, RACK1, DAZAP1, NPC2, DNAH2, SIPA1, NXF1, RPL27A, RSU1, NPEPPS, HMGA1, ANXA4, DNAJA1, RAC1, SMS, AURKA, PSIP1, SNRNP70, PKIB, PRPS1, MCM7, ARPC5, PTTG2, VPS26A, TKT, PRNP, EBNA1BP2, PABPC3, EIF3E, IFITM2, SFPQ, RPS20, HMGB2, RPL17, RTN4, PAPSS2, JUP, DUT, YBX3, RPL4, HSPB1, SRI, RPL23A, TST, TBCA, CKS1B, GNAO1, RCN1, FUBP1, RNF13, IGFBP4, RPL26, TFRC, RPS25, KRT12, AKR7A2, DEK, PUM1, PDZK1, TFAP2C, RPL34, IMPDH2, NUDT21, RAD21, CCT5, RPS6, OGT, ACTN4, SET, PSMB7, YBX1, PDXK, PGLS, RAB26, RPS4Y2, TMPRSS4, PSMA2, TALDO1, ATP5F1C, TUBA4A, TUBB, RPL7A, RPS7, NHERF1, KRT8, SERPINA1, DYNC1H1, GCSAM, KRT16, TMSB4Y, HOMER3, MAGED2, USP2, RPL23, CNN2, ILF2, FKBP9, HEY1, PHGDH, EIF3D, CALM3, SPTAN1, ICA1, XRN2, PSMA4, RPL12, NRIP1, CLNS1A, PAICS, PABPC4, BTBD2, CDK7, HMGN2, POLD2, PTMA, ECI1, ANXA2, RPL35, NAE1, TIMM9, MAOB, APEX1, FHL2, EDARADD, NAP1L1, EIF3L, CBX3, GFRA1, RAB17, FAP, EPS15, RFC1, TPBG, MPST, YWHAQ, PAX8, CCND1, PMEPA1, AMOTL2, BZW2, ADCY3, AKR1A1, PHB1, CDK2, PFKP, KRT86, ATIC, HNRNPM, SOD2, GDI2, FOXO3, MRPL24, ARL6IP1, HMGB1, DNAJC9, FBL, DYNLT3, DCTN2, SLC15A2, ZFP36L2, CRTAP, TOP2B, CCT2, USP11, NPM1, RXRA, NOP56, UBE2E3, THBS3, ORMDL3, MCM3, CLTA, RASSF1, PFDN4, RPL15, HARS2, RALY, BTF3, TRIM28, ENO1, MAP2K2, PABPC1, FUS, NOP53, RPL14, AHCY, KLHL4, HIBADH, E2F6, HSP90AA1, HSPD1, RGS10, ANP32B, EEF2, FLNB, VCP, POLR2A, ADK, SLC17A5, ASS1, SMARCE1, RETNLB, ZNF217, HNRNPU, PTOV1, JPT1, ST13, RPL5, LGTN, ESR1, IGFBP3
